Source: Rummagene, which extracts columns of genes from supplementary tables. Genes are given as human symbols even where the study used another organism, and not in the table's order.

Genes (118): CXCL11, PGBD5, CHODL, PSAT1, GAL, NRTN, PDK1, GUCA2B, S100A8, ACTL8, CSN3, S100B, SCGB1D2, CD38, FABP7, FGB, OLAH, PADI2, ROPN1B, CDSN, CDCA8, ADAM15, MMP12, LBP, CLDN10, FGG, SPIB, ITGB6, GABRP, SERPINB7, TPX2, APOBEC3B, WNT11, CTSW, GNA13, CXCL10, ODAM, CHI3L2, PTX3, KLK6, IDO1, MARCO, CCL18, AQP9, PDZK1, CTSS, ZIC1, MSLN, NAT1, PROM1, ART3, SOD2, MIA, PLA2G2A, SLC7A5, MGAM, CDH3, IL32, EPHX3, UCHL1, PRAME, TEP1, CCL13, MYBL2, CHI3L1, TTLL4, TMEM158, TDRD12, LCN2, DSC2, VGLL1, EFCC1, KLK5, MMP7, TFF1, FKBP5, MMP1, CDKN2A, LAG3, GALNT14, LALBA, SLC6A15, PTHLH, CCL20, NKG7, MCM10, IL1R2, SOX10, BCL2A1, CDH19, CPB1, KRT6B, SCUBE2, UGT8, CAPN6, GZMB, SOSTDC1, KPNA4, CP, SLC6A14, PAX6, CXCL14, ELF5, CRABP1, ST8SIA1, LAMP3, NCAPH, HSD17B2, LY6D, ADAMDEC1, ORM1, EN1, FCGR3A, SCRG1, EXOC5, GRIA2, CXCL5, RARRES1
Column: NIHMS1530022-supplement-3.xlsx-All_Significant_Genes-UPRmt_High_vs_UPRmt_Low
Caption: change ≥ ±0.6 and a false discovery rate <0.05 (Figure 4F; Tables S1 and **S2**)

Paper: PMC6579120
